Paper: PMC12693785
Source: Rummagene, which extracts columns of genes from supplementary tables. Genes are given as human symbols even where the study used another organism, and not in the table's order.

Column: nutrients-17-03640.nxml-Table_3-Abbreviation
Genes (17): TXNRD1, SELENOM, SELENOI, SELENON, GPX7, SELENOP, SELENOO, SELENOW, MSRB1, SEPHS2, SELENOK, GPX1, SELENOT, DIO1, SELENOH, SELENOV, SELENOS
